Source: Rummagene, which extracts columns of genes from supplementary tables. Genes are given as human symbols even where the study used another organism, and not in the table's order.

Genes (23): NCOA3 TCF4 MAD2L2 CDC27 PRCC TRIP13 CDH1 PRDX2 RAD23B SIM2 MAD2L1BP EHMT2 GTF2I WDTC1 CDC20 SHLD2 SHLD1 SHLD3 CLTA RAN REV3L REV1 CDK1
Column: fonc-14-1516165.nxml-Table_2-Protein

Paper: PMC11747621
